Source: Rummagene, which extracts columns of genes from supplementary tables. Genes are given as human symbols even where the study used another organism, and not in the table's order.

Genes (6): CCND1, CCND2, CCNE1, CCND3, GAPDH, CCNE2
Column: 41598_2021_1465_MOESM1_ESM.docx-0-ASC
Caption: (Roche). Sequences of the primers used to amplify human genes are indicated in Table **S1**  Supplementary Information

Paper: PMC8595714
